Paper: PMC11166653
Gene lists read by software from the paper's tables and supplementary files (Rummagene). Names were converted to human gene symbols, whatever the organism studied; row order is not kept.

Column: 41598_2024_64197_MOESM2_ESM.csv--name; 41598_2024_64197_MOESM2_ESM.csv--shared_name
Genes (1242): CTDNEP1, NRIP1, RPL3, DGAT1, ETHE1, S100A2, LASP1, ARRDC1, SPR, GADD45G, MT-ND3, RPL18, SLC1A5, DUT, DPY30, H1-10, KAT2A, SURF2, JARID2, ATP5F1B, ETFB, CRK, CARM1, TRAM2, IGF2R, HSPBP1, RGL2, SERINC1, LMNA, SOD1, TWSG1, NCOA4, ARMC1, POLR2I, EIF3G, COMMD4, NFKBIB, NELFE, ERGIC3, OAZ1, RPL41, EIF3D, NPC1, CITED4, PYCR2, BAD, HES4, COX6A1, CFDP1, UQCRH, ITGB1, COX8A, NBDY, ARPC4, BAIAP2L1, C12orf57, SLC39A9, PFDN6, CELSR2, DNAJB2, PDCD6IP, CHTOP, CSNK1A1, GGCT, NOTCH2, GNG12, RPL36, DPM2, RANGAP1, CD151, GDI1, RPS27A, POLE4, HSPB1, H2AX, FERMT1, ARF5, TM7SF2, LIMS1, RRS1, MZT2A, TRAM1, TMED10, PAFAH1B3, TRAPPC3, TPT1, METRN, PSMB1, ELMO3, HIPK3, ADRM1, AKIP1, MRPL24, ARPC3, EPAS1, SBF1, IMP4, NAA10, RRP7A, DVL1, TJP1, TRABD, LY6E, EMD, SYTL1, NUDT14, RPL7A, PGAM1, TSR3, TMEM54, AP1S1, GFUS, CAPNS2, RPS25, CES1, CCS, TMEM120A, DSG1, RPL5, SLC66A2, IFI35, ZNF106, ERC1, NUBP2, ZNF787, ITPR3, SWI5, PHF23, TRMT112, PRPF31, TCEAL4, SRA1, MRPL57, PPP4R1, RPL27A, PUF60, GADD45B, FRG1, FLYWCH2, ZMAT2, PPP1R7, COPB1, ARRDC3, ZNF768, PBDC1, PGD, WASHC5, BNIPL, TSPAN7, PPP1R13L, S100A14, CYP4F11, DNAJB9, BPNT2, ADPRS, PAF1, RPUSD1, EBNA1BP2, TRMT61A, UQCR10, VPS28, OST4, RRP1, GNB2, NBN, WDR5, DLST, PYM1, FDXR, FAM50A, CDK10, JUND, ENSA, NFKBIL1, AGTRAP, FNDC10, DSC2, MOB2, SURF6, CCDC9, SLC31A1, HDGFL2, PURB, RPL34, CSNK1E, URM1, CDC34, KIF5B, GDI2, METTL26, IQGAP1, SLC25A28, BAIAP2L2, RPL23, TBCB, RAB2A, SMIM30, STX8, MRPS34, RPL35, RHBDD2, RAPGEF1, MRFAP1L1, TMEM167A, CLPP, MPST, GSDMD, CENPX, TRIM44, RPF1, IER2, RPL13, CRELD2, ANXA7, IRF7, NAXE, AKR1B15, INAFM1, GSTK1, ZNF622, MEA1, USE1, ZFAND2B, MRPL17, RALBP1, HSPE1, RUVBL2, OSMR, B3GALT6, RBM8A, RB1, RPS15A, AKR1B10, RAB13, MZT2B, UBXN1, ATF4, MDH2, MANF, YIPF5, PFDN4, USF1, DSP, MIIP, PPARD, PSMB3, RPP25L, TNKS2, ARFGEF1, AP2S1, NT5C, SIRT6, MAP2K2, MRPL54, TMED9, B3GAT3, SEC23A, SDHAF3, MT1M, CORO1C, RPA3, MACROD1, MT2A, TUBA1C, ARHGEF3, AGPAT2, TIMM8B, RPL38, MBOAT7, SUMO1, FAM32A, STYXL1, NDUFB2, VEGFB, NEDD8, NSMCE1, RNMT, MT1G, TOMM7, CD81, CDK9, TMEM250, PDIA3, PES1, LGALS7, FLAD1, NR3C1, NDUFA1, TOMM40, SELENOO, SDHAF1, COA6, SAFB, IFI6, ATP6V0B, CTSD, PRPF6, TARDBP, NME1, TNIP2, EIF3K, FTH1, ANP32A, AAMP, UROD, DMAP1, NMRAL1, MCFD2, PIH1D1, PEX11B, CCDC85B, VMP1, HSBP1, SLC25A1, RTRAF, NACA, ACTR2, PIK3CD, DOHH, GTF2A2, SNRPB, GET3, RPS8, RTL8C, EBP, ABLIM1, NOP16, NDUFC1, EPN1, RNF26, HIF1A, WDR18, PRDM1, ELK1, PLEKHJ1, BRK1, TRIP6, SF3B6, POLR2A, POLR2G, PSMA7, TMEM219, NME3, GTF3C5, SNRPA, MRPS12, BEX3, STX4, ABL1, BBLN, HNRNPD, YDJC, PDCL3, LAMTOR5, SMIM26, NAA38, ARL2, TRIAP1, WDR13, RPL4, IRX2, CLMB, CLTA, AMOTL2, SF3B5, RNF126, EIF2S1, ALDH3A1, HSP90B1, ARL8B, MRPL33, PARK7, CBR3, GSPT1, ACSL4, CBY1, COX4I1, INTS11, SLC10A3, RFNG, RTL8A, RING1, TMEM208, KDM1B, EXOSC4, NHP2, SEC24C, RPS24, MAPK14, RAB31, YJU2, CISD3, SLIRP, ANKRD13D, EIF5A, PNMA1, CPNE3, PGLS, FKBP8, RBCK1, ADAM9, SEL1L, RPS2, PSMA4, EFNA4, UBA1, AUP1, ITPA, PSME2, BANF1, CUEDC2, CCNQ, UBR5, SPTLC2, HLA-F, PRPF19, GSTP1, SDHAF2, JAK1, RNF113A, RBX1, POLR2L, CDC37, POLR2F, NR2F6, DNTTIP2, RCC1L, RPL37A, GAR1, MYO1C, EMC7, PMF1, PDP1, BCAP31, SEC61B, SHOC2, GPATCH4, CTNNB1, C19orf53, SERTAD3, SAT2, BCL7C, EFNA1, MRPL1, PPIB, COMMD6, RCN1, DIP2B, MAN1B1, NDUFA8, FEM1B, ATAD3B, RPL32, RPL28, CFL1, RPL22L1, NOP10, TAF15, BLCAP, GADD45GIP1, THOC6, SNX6, TSEN54, RPL29, CANT1, SCAMP3, COX6C, PFKFB3, RANBP1, RBM42, FAM110A, ESYT1, CREB3L2, ACLY, BLOC1S4, NCOA3, GALNT1, USP14, EBPL, EIF2B1, LRP10, ATP2B4, IGSF8, PICK1, TRA2A, FBXL15, UBL5, THAP4, IPO7, LMAN2, VCL, TFPT, BACH1, MRPL51, MCRIP1, RPS4X, PTK2, SNRPD1, MRPL14, CPTP, SH3PXD2A, RPS29, SEPTIN10, COMMD7, SNRNP70, SCNM1, AP1B1, HOXB7, DCXR, LSM7, RB1CC1, UBAC1, SCAF1, CST3, NDUFAB1, SFN, GNA15, SDF4, REXO4, ATP5F1D, CKAP2, SRRT, KARS1, FXYD5, RNF181, ZFP36L2, PLEKHA2, ARHGEF12, AGAP3, SEC24A, SH3GL1, KIAA2013, USF2, COPE, SNX29, PSMB5, NECTIN2, HSD17B10, ALKBH3, SEPTIN2, OCIAD2, PEDS1, GPX2, MICOS13, RPS3A, SQOR, BZW1, MBNL2, PFDN2, STUB1, SSR2, PPM1G, VPS4B, NDUFA3, TMEM203, COQ4, SAP18, MYDGF, NTHL1, NOSIP, ATP5MJ, DPM3, PCYOX1, TOP1MT, CYP26B1, FAM174C, ATP5PF, CDC42BPB, MYO1D, MAFB, HPRT1, ILKAP, KRAS, RFXANK, VAMP2, SLC71A2, COMTD1, NUDC, SMCHD1, ESRP1, RPL39, GPS1, LSM4, ATP6V0E1, YME1L1, COPS6, ZNF524, ABHD11, TMEM115, ARPP19, MRPL58, SLC75A1, WDR46, RAB3D, RP2, HBP1, VAMP8, SCAND1, TMEM141, RPL7, NELFB, DGUOK, EIF4G2, HLA-A, CDKN2B, TMEM259, PPP1R11, TOB2, CENPB, PON2, PITPNA, RIPK4, SNTA1, PYCARD, HES1, AURKAIP1, SLC38A2, SLC52A2, PARP10, RETSAT, SRSF8, ATP5PB, ARSA, TWF1, DAPK3, SELENOS, RIC1, HNRNPUL2, ARPC1A, RHEB, DNTTIP1, OCIAD1, TRMT1, TP53I3, SCRIB, RNF40, TAF2, LSR, VPS29, PPP4C, AZIN1, CHMP1A, AATF, CHLSN, STARD10, CHMP2A, LONP1, NCOA2, OGDH, CTTNBP2NL, H3-3B, HNRNPDL, SEC31A, STAT3, COMMD1, FPGS, ARCN1, SLC2A4RG, NDUFB1, CYP4F3, NDUFS6, RPL13A, XPA, S100P, HM13, NOL7, EDEM1, LLGL1, CNIH1, PARP12, EMC9, RPL18A, FIS1, YTHDF3, RPL26, RPL21, DDX3X, FUS, SWAP70, NAT14, ATP6V1F, SNRPF, EXOSC5, SEC24B, GTF3C6, PPP6R1, ENTR1, DUSP12, TMUB1, LSM5, NOP56, COX17, PDCD5, MRPS15, SMIM29, CBR1, SLC61A1, CTNNA1, PTGR1, CCT7, PSENEN, MRPL37, UBXN6, ROMO1, ABCA1, ARFRP1, SCRN2, ATOX1, FBL, CCDC167, PDAP1, SURF1, MICALL1, RSU1, NPDC1, ATG9A, SERINC5, SSNA1, MT1E, TMEM160, SRPRA, LRRC59, RABL6, ZNF770, BLOC1S2, MRPL40, RIDA, TMEM256, UQCC4, SUMO2, SHARPIN, COPZ2, CTNNBL1, UFC1, MRPL55, ASCC2, BUD31, IDH3B, MGLL, ZNF692, RRP9, HACD2, PJA2, GATD1, SAC3D1, AIP, CTBP1, RPS27, DYNC1H1, UBAC2, TYMP, RPL27, MRFAP1, SYF2, ATP5IF1, MYO10, TMEM60, ZMIZ1, HCFC1R1, GAMT, TALDO1, SLC25A39, APRT, STX10, TRAF4, HRAS, SSU72, NPM3, B4GALT1, RPS13, CCT3, SMDT1, MFSD12, POMP, IFITM3, HPF1, MRPS21, SRSF5, ATP2A2, DDX6, UQCRQ, ISG15, DUS1L, RER1, DNPH1, FKBP1A, DNAJC4, CLDN8, RPS19, TRIR, TGFBR1, SLX9, CAPRIN1, RPL22, NENF, SNRPB2, CCDC12, NCAPH2, ADISSP, PEF1, PEX39, MED4, PMPCA, LRRC47, ARFGAP1, RPL37, STX16, VPS4A, ZNHIT1, SEM1, SRM, DSC3, RPL30, TAB2, POLR2J, RPSA, RFC2, ATIC, THOC7, RDX, CRYBG1, CIMAP1B, TIMM13, TBC1D23, NSFL1C, UQCRB, TRIM16, SH2D3A, CLTB, DAZAP1, IGF1R, NOP53, SCRN1, AP3B1, SLC39A4, BABAM1, TXNDC17, LSM3, TRAF7, RPL14, RPL12, TMEM147, SNRPD2, MRPL27, PITHD1, NDST1, EIF2S2, LAMTOR2, MEF2A, MYL6, ARTN, RPS19BP1, ITGA2, EIF3B, MED8, UBTD2, NUDT1, YPEL3, PSMC5, DRAP1, MRPL28, STAT6, CCNL2, HSBP1L1, TXN, CHCHD1, PSMB7, HINT1, SRI, UBE2B, TSC22D4, NUMB, TCEAL3, RHOT2, TMEM258, RPL8, RHBDD3, OTUB1, TKT, MSN, HOMER3, UCKL1, RPS15, CETN2, NUTF2, CAP1, EIF6, UBC, ATP5MK, IFT25, EHD4, ATP5MF, CSDE1, RNF25, CAVIN3, SAP30BP, AFF4, HMGN1, PRDX5, CAPZA1, ATP5MC1, DDX56, UBE4A, NUDT8, TIMM17A, NOL3, TST, NDUFB7, S100A3, GNLY, YES1, SSR4, LAMTOR4, MRPL12, ZDHHC5, NQO1, PSMD8, DSG3, TXN2, MRPL20, NCBP2AS2, TSPO, NSUN2, MRPL16, NDUFS8, DNAJC3, MTX2, CDIPT, RASSF7, SLC33A2, SERTAD1, MYD88, FASTK, COX7B, NT5C3B, ADAM15, EXOSC7, LENG1, ABI1, UBA52, TMEM134, MFN2, RECQL, MRPS26, DDX49, NXT1, PRCC, MTLN, LYAR, PPP2R1A, SSR3, KPNA6, UBL4A, LRPAP1, PRDX1, HIGD2A, RPLP1, TRMT2A, ATP5PD, OXLD1, MVD, RANBP9, PPP1R14B, DYNC2I2, F12, XTBD1, ATP1A1, LYPLA2, FAM3A, BST2, RTKN, DCTN1, HMGB3, IRX3, WNK1, DYNLL2, BSG, WSB2, BNIP3L, ARHGAP1, MT1X, POP7, COX14, ANAPC11, TRIP12, IFI27, COX6B1, UQCC2, H2AJ, MAPK1, DCTN3, EFNB2, ARL8A, PRKRIP1, RPS9, TOM1, TMEM205, YWHAQ, TRAPPC1, EDF1, PRR13, TMCO1, UBE2J2, SRSF2, RPL6, ATP11B, MRPL41, RPL11, USO1, TMEM126A, AKR1C3, SERF2, NXF1, MAD2L2, GLRX5, OSBP, TIMM10, CEBPD, UBE2E3, JTB, COPRS, IRF3, VAMP7, ATAD3A, ZNHIT2, KPNA3, KLF16, PMVK, RIN1, KDELR1, MRPL23, SLC39A7, NDUFAF8, CSNK2B, EGFL7, ALAS1, RELA, RECQL4, RPL24, SPTY2D1, PRKAR1A, SACK1B, TSSC4, GPR107, SRSF6, GSTM3, NDUFB3, PGP, CHMP4B, DDRGK1, NAPRT, ATP5F1E, ADCK5, WWP1, TP53I13, MT-ND6, GPR137B, JOSD2, PARL, FKBPL, COA4, NDUFS5, MED10, BRMS1, CCDC124, ALYREF, PSMA1, COPS9, ZMYND19, BCL9L, UTP3, BOP1, DTYMK, ANP32B, ERP29, FRMD6, SSBP1, SEC14L1, B3GNT5, SYNCRIP, MAGOH, CCM2, RRP36, NCLN, ZNF205, BYSL, RABAC1, ZFTRAF1, SNRPE, TIMM17B, MGST2, RPS21, SKIC3, PTMS, UBE2M, CWC15, ATP6V1H, FBXL5, MRPS2, BCL2L12, PFN1, PHPT1, ELF1, TMSB10, YIF1B, UBE2S, SH3GLB2, GNL3, RRAS, MANBAL, PEBP1, BUD23, PCGF1, LAGE3, XAB2, NRAS, TMEM43, FBXW4, SELENOW, RAD21, TFAP2A, NDUFAF3, ID1, ELOC, GPAA1, RNF187, RPL10, TSTD1, SRP14, EFNA3, IDH3G, ARPC5L, PDRG1, ATP5PO, NOC4L, RPS3, PAXX, EWSR1, MTDH, NDUFB9, IFI27L2, CD2BP2, CCDC137, PSMD4, LSM10, INKA1, DDIT3, TIMM9, PHLDA2, TSR1, PA2G4, C9orf78, TRADD, ZNRD2, NSDHL, KLF13, RPL36AL, GUK1, TBCA, PACSIN3, PTGES2, PHLDA3, ENKD1, NFKBIZ, POP5, DIAPH1, CYFIP1, STK25, CEBPB, RPS16, CIAO2B, COMT, PTBP3, PSMG3, TBC1D2B, PRDX6, CIRBP, ANAPC16, BAX, UBQLN1, RPS20, FAU, C1orf122, PIN1, RPL9, ERI3, NDUFB10, ZBTB4, RPL23A, C8orf82, TMEM9, LEMD2, SPTAN1, SIL1, COPZ1, RPS28, ATP6V1E1, PQBP1, RPS11, PPP1R35, DYNLRB1, DCTN4, S100A13, ATP9A, MSRB2, TMEM238, CUTA, SART1, PSMD13, NDUFA2, ELOB, NSUN5, HMG20B, ECH1, STXBP2, UBE2Q1, QTRT1, CIB1, MRTO4, CHP1, VPS37B, ATP5ME, NDUFV1, UNC5B, G6PD, RPL31, B4GALT2, RNPS1, REX1BD, RPLP2, STAP2, TIMM50, GTF2F2, COX7A2, RPS26, SPINT2, MRPL52, BCL7B, DPP7, TRAPPC2L, ERH, MINK1
